Source: Rummagene, which extracts columns of genes from supplementary tables. Genes are given as human symbols even where the study used another organism, and not in the table's order.

Genes (7): UCP2, SLC22A5, SLC25A20, COX6A1, SDHA, UCP3, SLC27A1
Column: 1746-6148-9-177.nxml--Unnamed_0
Caption: involved in mitochondrial fatty acid catabolism (CACT, FATP1, OCTN2), citrate cycle (SDHA), oxidative phosphorylation (COX**4**)  Transcript levels of genes involved in fatty acid utilization, citrate cycle, oxidative phosphorylation and thermogenesis in LD muscle of pigs fed either a control diet or a diet supplemented with 750 mg niacin/kg diet for 3 wkn = 12Fatty acid utilizationCACTFATP1OCTN2Citrate cycleSDHAOxidative phosphorylationCOX4/1COX6A1ThermogenesisUCP2UCP3

Paper: PMC3846775
